Paper: PMC10562607
Gene lists read by software from the paper's tables and supplementary files (Rummagene). Names were converted to human gene symbols, whatever the organism studied; row order is not kept.

Column: DataSheet_1.docx-3-ABCA1
Caption: and diagnostic criteria for ARDS (9, 10). These patients did not have SARS-CoV-2 infection. **Table S1**  Click here for additional data file
Genes (32): ADCY4 AGTRAP ALPL ANKRD22 ANXA3 AOC1 AP5B1 ARG1 ATP8B4 B3GNT8 BCAT1 BCL11B BMP8B BPI BST1 C1QB C3AR1 CA4 CACNA1E CAMP CASP5 CCR3 CCR6 CCR7 CD177 CD2 CD247 CD3E CD4 CD40LG CD5 CD6

Column: DataSheet_1.docx-3-CD96
Caption: and diagnostic criteria for ARDS (9, 10). These patients did not have SARS-CoV-2 infection. **Table S1**  Click here for additional data file
Genes (32): CDC20 CEACAM1 CEACAM6 CEACAM8 CHST13 CLEC4D CLEC5A COL17A1 CRIP2 CRISPLD2 CST7 CTSG CTSW CYP1B1 CYSTM1 DDAH2 DDIAS DEFA4 DHRS13 DRAM1 DTX3 EBLN2 ECHDC3 EEF1A1 EEF1G EEIG1 ELANE EMILIN2 EOMES EPHX2 ETS1 F5

Column: DataSheet_1.docx-3-FBN2
Caption: and diagnostic criteria for ARDS (9, 10). These patients did not have SARS-CoV-2 infection. **Table S1**  Click here for additional data file
Genes (31): FBXO7 FCER1A FCER2 FCGR1A FCMR FFAR2 FKBP5 FLT3LG FOLR3 GIMAP5 GINS2 GNLY GOLGA8A GPR183 GPR84 GRAMD1A GYG1 GYPC HLA-DOA HLA-DPA1 HLA-DRB1 HP ID3 IL18R1 IL18RAP IL32 IL7R INSL3 IRAK3 ITK KCNJ2

Column: DataSheet_1.docx-3-KLHL2
Caption: and diagnostic criteria for ARDS (9, 10). These patients did not have SARS-CoV-2 infection. **Table S1**  Click here for additional data file
Genes (32): KLHL3 KLRB1 KLRF1 KRT72 LCN2 LEF1 LILRA3 LILRA5 LRG1 LRPAP1 LTB4R MAL MCEMP1 MMP9 MPO MS4A3 MYBPC3 MYL6B NELL2 NLRC4 NRGN OLFM4 OLR1 OPLAH P2RX1 PARP10 PASK PGLYRP1 PHGDH PHTF1 PLEKHA1 SLC68A1

Column: DataSheet_1.docx-3-PLEKHB1
Caption: and diagnostic criteria for ARDS (9, 10). These patients did not have SARS-CoV-2 infection. **Table S1**  Click here for additional data file
Genes (32): PLOD1 POC1A PRKCH PRSS33 PSTPIP2 PTGDR2 PTPN4 PYHIN1 RETN RGL4 RNASE2 RNASE3 ROPN1L RPL10A RPL13A RPL15 RPL22 S100A11 S100A12 S100A8 S100P S1PR1 S1PR5 SAMD3 SAMSN1 SCO2 SLC26A8 SLC9A1 SMARCD3 SORT1 SPOCK2 SRPK1

Column: DataSheet_1.docx-3-STAT4
Caption: and diagnostic criteria for ARDS (9, 10). These patients did not have SARS-CoV-2 infection. **Table S1**  Click here for additional data file
Genes (22): STMN3 TBC1D2 TCN1 TDRD9 TGFBR3 TLR2 TLR5 TMEM204 TMEM91 TMIGD3 TNFRSF17 TPST1 TRABD2A TXN UGCG UPB1 UPP1 VNN1 VPS9D1 VSIG4 ZDHHC19 ZNF683

Column: DataSheet_1.docx-4-Label
Caption: and diagnostic criteria for ARDS (9, 10). These patients did not have SARS-CoV-2 infection. **Table S1**  Click here for additional data file
Genes (62): ARID3A CCR7 CD2 CD247 CD3E CD4 CD40LG CD5 CEBPB CREB1 E2F1 ELF5 ESR1 FOS FOXA1 FOXC1 FOXF2 FOXL1 GATA2 GATA3 HINFP HNF4A HOXA5 IL7R IRF2 ITK JUN JUND KLRB1 LCN2 MAX MEF2A MMP9 MPO MYB NFATC2 NFIC NFKB1 NFYA NR3C1 PAX2 POU2F2 PPARG PRDM1 RELA RETN RUNX2 SOX10 SREBF1 SREBF2 SRF SRY STAT1 STAT3 TEAD1 TFAP2A TLR2 TP53 TP63 USF1 USF2 YY1
